Paper: PMC7343604
Gene lists read by software from the paper's tables and supplementary files (Rummagene). Names were converted to human gene symbols, whatever the organism studied; row order is not kept.

Column: NIHMS1586773-supplement-1586773_Supp_Tab1-7.xlsx-Supplementary_Table_1-Unnamed_0
Caption: and WT cells exhibited comparable SHMT1/2 expression and Ser/Gly interconversion (Extended Data Fig. 1e,f, **Supplementary Table 1**)  Supplementary table 1: Serine synthesis pathway western blot quantification normalized to tubulin and WT control;Supplementary table 2: Serine standard curve data;Supplementary table 3: Extracellular glutamine, glutamate and serine data;Supplementary table 4: H3K27me3 immunoblot quantification normalized to H3 within genotype;Supplementary table 5: shRNA sequences;Supplementary Table 6: sgRNA sequences;Supplementary Table 7: RT-qPCR primers
Genes (5): PHGDH, PSAT1, PSPH, SHMT1, SHMT2
